Paper: PMC13623954
Gene lists read by software from the paper's tables and supplementary files (Rummagene). Names were converted to human gene symbols, whatever the organism studied; row order is not kept.

Column: 41746_2026_2756_MOESM1_ESM.pdf-0-Lasso-Cox
Genes (55): PBX3, MAFF, TBP, DKK2, IFNG, WNT7A, PGK1, TFAP2A, TYRP1, NFE2, PIGR, EGFR, ADRB1, FOXE1, GAD1, PIK3CA, COPS5, WNT8A, TCN1, FZD5, SFTPB, MAFA, MYO3A, HMGB2, HES5, SPHKAP, MT3, WNT7B, ALDH3A1, CSNK1A1L, ZNF143, FIBCD1, XRCC4, OLFM3, TRH, FZD2, LRP1B, WNT3A, HDAC9, FGF19, LHX9, NOS1, CDH19, HSP90AA1, PITRM1, SOS2, ALOX15B, IGF1R, KLHDC7B, MAX, CEL, CCNA1, FOXJ1, ENG, TAL1

Column: 41746_2026_2756_MOESM1_ESM.pdf-0-ENet-Cox
Genes (58): TFPI2, HEY2, ESR2, TRH, PBX3, FIBCD1, IGF1R, KAT2B, COPS5, NOS1, RPLP1, ALOX15B, TCN1, PGK1, LEF1, FZD5, FOXE1, ZNF143, SOS2, MAFA, MT3, PPARGC1A, EGFR, HES5, CD151, RB1, TAL1, TCF7L2, IFNG, WNT7A, SPHKAP, XRCC4, FOXJ1, HDAC9, PIK3CA, TFAP2A, TBP, CEL, MYO3A, MAX, CDH19, ENG, HSP90AA1, WNT7B, MAFF, APC2, WNT3A, GAD1, CCNA1, ALDH3A1, TEX15, LHX9, FZD2, NFE2, WNT8A, HMGB2, YY1, KLHDC7B

Column: 41746_2026_2756_MOESM1_ESM.pdf-0-L0-Cox
Genes (39): HES5, DKK2, NOS1, FZD2, XRCC4, CSNK1A1L, LHX9, MT3, CDHR4, TAL1, MAFA, GAD1, SFTPB, PLA2G2D, ALDH3A1, FGF19, CCNA1, ZNF143, ALOX15B, FOXJ1, ADRB1, COPS5, ARID1B, WNT3A, TCN1, ESR2, TBP, CD24, NRAS, WNT8A, NFE2, CDH19, TFPI2, CEL, PGK1, KLHDC7B, PIGR, IFNG, TRIM21

Column: 41746_2026_2756_MOESM1_ESM.pdf-0-L1_2-Cox
Genes (12): MT3, CEL, FOXJ1, XRCC4, CCNA1, TBP, NOS1, LHX9, NFE2, RPS6KA5, KLHDC7B, PGK1

Column: 41746_2026_2756_MOESM1_ESM.pdf-0-SCAD-Cox
Genes (24): ADRB1, NOS1, NFE2, FOXJ1, LEF1, MT3, WNT7B, TBP, ZNF143, WNT3A, XRCC4, PGK1, FIBCD1, LHX9, SPHKAP, IFNG, CCNA1, KLHDC7B, LRP1B, CDH19, CEL, CSNK1A1L, PIGR, ALDH3A1

Column: 41746_2026_2756_MOESM1_ESM.pdf-0-MCP-Cox
Genes (14): MT3, SPHKAP, PGK1, ADRB1, NFE2, CDH19, ALDH3A1, KLHDC7B, NOS1, TBP, ZNF143, XRCC4, CEL, FOXJ1

Column: 41746_2026_2756_MOESM1_ESM.pdf-0-CNet-Cox
Genes (58): FRAT1, SMC3, ETS1, EGR1, BHLHE40, RAD21, BBC3, SOS1, RPS6KA5, NR2C2, YY1, MAPK1, SOS2, GABPA, NCOA3, TRIM28, USF1, RASSF7, FOXA2, AKT2, CCNT2, EGFR, ZNF143, MXI1, PTEN, CDK9, ATF3, ESRRA, KIT, PIK3R1, FGF2, JUN, MYC, RPS6KB2, IRF3, FZD5, TCF7, CHD2, TNFSF11, RECQL5, SP1, MAFF, TCF7L2, SHC2, FOS, SIX5, TBP, MEF2A, BRF1, BAX, EP300, CD151, HRAS, MAFK, GATA2, FZD7, TFAP2C, ELK4

Column: 41746_2026_2756_MOESM1_ESM.pdf-1-ENet-Cox
Genes (11): PITRM1, SFTPB, DKK2, ADRB1, OLFM3, LRP1B, FGF19, TYRP1, PLA2G2D, PIGR, CSNK1A1L

Column: 41746_2026_2756_MOESM1_ESM.pdf-1-CNet-Cox
Genes (10): PIAS1, RHBDD1, EGLN1, CD274, PIK3CA, CDH3, ARAF, IGFBP5, PROM1, GADD45G

Column: 41746_2026_2756_MOESM1_ESM.pdf-3-Unnamed_0
Genes (60): SOS2, IGFBP5, IRF3, JUN, GATA2, PIK3R1, SOS1, NCOA3, HRAS, RPS6KA5, FOXA2, FOS, FZD7, EGLN1, CD151, ELK4, CDH3, FGF2, AKT2, BRF1, ATF3, EGFR, CD274, RAD21, PROM1, TBP, SIX5, MAPK1, PIAS1, FZD5, GADD45G, MAFK, RHBDD1, GABPA, BAX, MEF2A, SP1, RECQL5, EP300, MXI1, PIK3CA, SMC3, BHLHE40, BBC3, EGR1, CCNT2, CDK9, KIT, ARAF, MYC, CHD2, NR2C2, RASSF7, FRAT1, RPS6KB2, ETS1, ESRRA, SHC2, MAFF, PTEN

Column: 41746_2026_2756_MOESM1_ESM.pdf-4-Unnamed_0
Genes (8): TCF7, YY1, TCF7L2, USF1, TNFSF11, TRIM28, ZNF143, TFAP2C

Column: 41746_2026_2756_MOESM1_ESM.pdf-8-Unnamed_0
Genes (18): CTNNB1, FGF7, APC, LEF1, FGF16, FGF9, NOTCH2, CSNK1A1, NOTCH4, TCF7L1, FGF22, FGF18, AXIN1, DLL3, DLL4, FGF17, HES5, JAG1

Column: 41746_2026_2756_MOESM1_ESM.pdf-8-Unnamed_1
Genes (18): DDB2, HRAS, CDK4, TNFSF11, WNT8B, WNT5A, SOS1, WNT7B, WNT6, SHC2, WNT2, EGF, KIT, WNT3, RB1, BRCA1, E2F2, SHC4

Column: 41746_2026_2756_MOESM1_ESM.pdf-9-Gene_symbol
Genes (7): FGFR1, WNT10B, GADD45G, WNT16, MTOR, FGF19, TP53

Column: 41746_2026_2756_MOESM1_ESM.pdf-9-Gene_symbol_1
Genes (7): ERBB2, BRAF, DVL2, FLT4, FRAT2, KRAS, FGF3

Column: 41746_2026_2756_MOESM1_ESM.pdf-9-Gene_symbol_2
Genes (7): BAX, WNT10A, IGF1, AKT2, GADD45A, RPS6KB1, FGF21

Column: 41746_2026_2756_MOESM1_ESM.pdf-9-Gene_symbol_3
Genes (6): CDKN1A, RAF1, DVL1, FGF1, NRAS, HEY1

Column: 41746_2026_2756_MOESM1_ESM.pdf-9-Gene_symbol_4
Genes (6): FGF23, WNT9B, RPS6KB2, WNT11, GADD45B, AKT3

Column: 41746_2026_2756_MOESM1_ESM.pdf-9-Gene_symbol_5
Genes (6): DVL3, NFKB2, FGF2, ARAF, HEY2, FRAT1

Column: 41746_2026_2756_MOESM1_ESM.pdf-10-Unnamed_0
Genes (11): DHX58, CMC2, DIAPH3, EXT1, ADGRG6, DCK, COL4A2, CDCA7, STK32B, EBF4, TMEM74B

Column: 41746_2026_2756_MOESM1_ESM.pdf-10-Unnamed_1
Genes (11): CENPA, PALM2AKAP2, AP2B1, LPCAT1, NDC80, UCHL5, ECI2, RAB6B, CCNE2, GSTM3, PITRM1

Column: 41746_2026_2756_MOESM1_ESM.pdf-11-Unnamed_0
Genes (20): SLC16A1, LCN2, SEC62, BCL2, CD151, MMP9, SPHK1, CIP2A, ITGB3, SMN1, ESPL1, BRCA1, CCNA2, KIF18A, KATNB1, RSRP1, CD274, RPS6KA5, MET, CAV1

Column: 41746_2026_2756_MOESM1_ESM.pdf-11-Unnamed_1
Genes (20): ZNF217, TP53INP1, IFNG, PARP3, MSI2, CHP2, NQO1, EGFR, SYK, DDX3X, CD82, WWC1, PDGFRB, YBX1, CTSD, HSP90AA1, PIAS1, NCS1, DKK2, VIM
